Paper: PMC5025555 (part 19 of 25)
Source: Rummagene, which extracts columns of genes from supplementary tables. Genes are given as human symbols even where the study used another organism, and not in the table's order.

Column: 12864_2016_3077_MOESM2_ESM.xlsx-Sheet_S5-Unnamed_117
Genes (636): ABRA, ABT1, ACOD1, ADAM8, ADNP, ADNP2, AEBP1, AFF1, AFF4, AHR, AHRR, AKNA, AKT1, ALX3, ANKRD42, APBB2, AR, ARHGEF2, ARID3A, ARID3B, ARID5A, ARID5B, ARNT2, ARRB1, ATF1, ATF3, ATF4, ATF6B, ATF7IP, ATOH1, ATOH8, BACH1, BACH2, BATF3, BAZ2A, BCL10, BCL11B, BCL3, BCL6, BCLAF1, BCOR, BHLHE40, BHLHE41, BMAL1, BMPR1A, BNC2, BRD3, BRF2, BTAF1, BTG2, CAMK1, CAMK1D, CAMTA2, CARD8, CASK, CAT, CAVIN1, CBFB, CCDC59, CCND1, CCND3, CDCA4, CDCA7L, CDK1, CDK5, CDK9, CDKN2A, CDYL, CEBPA, CEBPB, CEBPD, CEP162, CFLAR, CHD4, CITED2, CLOCK, CLU, CMIP, CNOT7, COMMD6, CREB3, CREB3L1, CREB3L2, CREB3L4, CREB5, CREBBP, CREM, CRY1, CRY2, CSRNP1, CTBP1, CTCF, CTDP1, CTNNB1, CUX1, DAB2IP, DACH1, DAP, DBP, DBX1, DDIT3, DDX3X, DEDD, DHX9, DIDO1, DLX2, DLX4, DMRT1, DOT1L, DPF1, DROSHA, DYRK2, E2F3, E2F7, EBF1, EBF3, EDA2R, EEF1A1, EGLN1, EGR1, EGR3, ELF1, ELF2, ELF4, ELK3, EMX2, ENC1, ENO1, ENPP2, EOMES, EP300, EPAS1, ERCC2, ERCC4, ESRRA, ETHE1, ETS1, ETS2, ETV1, ETV2, ETV6, EYA2, FBXW7, FLNA, FOS, FOSB, FOSL1, FOSL2, FOXC1, FOXD2, FOXF1, FOXF2, FOXJ2, FOXK1, FOXK2, FOXL1, FOXN2, FOXO3, FOXP1, FOXP2, FOXQ1, FZD1, FZD2, FZD4, GABPB1, GAS6, GAS7, GATA2, GATAD2A, GLI1, GLI2, GLI3, GLI4, GLIS2, GLIS3, GPBP1, GPBP1L1, GREM1, GRHL1, GRHL2, GRHL3, GSK3B, GTF2A1, GTF2H1, GTF2IRD1, GTF3A, HAND2, HCFC1, HDAC2, HDAC4, HDAC5, HDAC7, HDAC9, HES1, HES4, HEY1, HIC1, HIF3A, HIPK2, HIVEP1, HIVEP2, HLX, HMGA1, HMGA2, HMGB1, HMGB2, HMOX1, HNRNPK, HOXA1, HOXA11, HOXA6, HOXA9, HOXC10, HOXC11, HOXC4, HOXC9, HOXD13, HRAS, HSF1, HSF4, HTT, ID1, ID2, ID3, IFI16, IKBKB, IL6, IRAG1, IRAK1, IRAK3, IRF1, IRF4, IRF9, IRX1, IRX2, IRX5, IRX6, ISL1, ISL2, IVNS1ABP, IWS1, JAZF1, JUN, JUNB, JUND, JUP, KAT2B, KAT5, KAT6A, KAT6B, KAT8, KCTD15, KDM3A, KDM5A, KDM5B, KIRREL1, KIT, KLF10, KLF11, KLF12, KLF13, KLF14, KLF16, KLF2, KLF4, KLF6, KLF7, KLF9, KRAS, LCOR, LDB1, LDB2, LIF, LMO2, LMO4, LMX1B, LZTFL1, LZTS1, MACROH2A1, MAF, MAFB, MAFF, MAFG, MAFK, MALT1, MAMSTR, MAP3K10, MAPK10, MAPK11, MAPK14, MAPK3, MAPK7, MAPK8, MAPK9, MAX, MAZ, MDFIC, MECP2, MED13, MED24, MEF2C, MEF2D, MEIS1, MEIS2, MEOX2, MESP2, MET, MGA, MID1, MITF, MKKS, MKX, MLF1, MLX, MMP14, MNT, MORF4L2, MRPL36, MRTFA, MRTFB, MSC, MSRB2, MSX1, MSX2, MTDH, MTF2, MXI1, MYC, MYF6, MYNN, NAA15, NAB2, NANOGP8, NCOA1, NCOA6, NCOR1, NEUROG2, NF1, NFAT5, NFATC1, NFATC2, NFATC3, NFATC4, NFE2L1, NFE2L3, NFIA, NFIB, NFIC, NFIL3, NFIX, NFKB1, NFKB2, NFKBIA, NFKBID, NFKBIE, NFKBIZ, NFX1, NFYA, NGF, NOCT, NOD1, NOD2, NOTCH1, NOTCH2, NPAS2, NPM1, NR2C1, NR2F1, NR2F2, NR2F6, NR3C1, NR4A2, NR4A3, NR5A2, NR6A1, OPTN, ORAI1, ORC6, OSR1, PARD6A, PATZ1, PAX6, PBX1, PBX3, PBX4, PCBD1, PDLIM1, PEG3, PER1, PER2, PFDN1, PHC2, PHF1, PHF20, PHTF2, PIAS1, PIAS4, PIM1, PITX1, PITX2, PKD1, PKNOX1, PLPP3, PLSCR1, PMF1, POGZ, POU3F2, POU5F2, PPARA, PPARD, PPP1R13L, PRCC, PRDM1, PRDM5, PRKCA, PRKCE, PRKCH, PRKD1, PRKD2, PRMT2, PRNP, PRRX1, PRRX2, PSMA7, PTCH1, PTEN, PTGIS, RAB23, RARA, RARG, RASSF1, RBFOX2, RBPJ, RCOR1, RCOR2, RELB, RERE, RFX1, RFX3, RFX8, RGCC, RORA, RREB1, RUNX1T1, RXRA, SALL1, SATB2, SCMH1, SDCBP, SF1, SGK1, SIAH1, SIM1, SIN3A, SIRT1, SIVA1, SIX1, SIX2, SIX5, SKI, SKOR1, SLC2A4RG, SMAD2, SMAD3, SMAD6, SMAD7, SMARCB1, SNAI1, SNAI2, SNAPC2, SOX11, SOX12, SOX4, SOX9, SP100, SP2, SP3, SP4, SP7, SPEN, SRCAP, SREBF1, SREBF2, SRF, SRI, STAT1, STAT4, STAT5B, STAT6, STK4, STON1, STRN3, SUB1, SUPT3H, SUPT4H1, TACC1, TAF12, TAF1C, TAF4, TAF6L, TAX1BP1, TBL1X, TBPL1, TBX1, TBX15, TBX18, TBX3, TBX4, TCEA1, TCEAL1, TCF20, TCF21, TCF25, TCF4, TCF7, TCF7L1, TCF7L2, TEAD1, TEAD2, TEAD3, TEF, TFAM, TFAP2A, TFAP2C, TFAP4, TFB1M, TFCP2L1, TFEB, TFEC, TGFB1, TGFBR3, TGIF1, TGIF2, THBS1, THRB, TICAM1, TLE1, TLE4, TLR9, TNFAIP3, TNFSF18, TONSL, TRAF1, TRAF2, TRAF3, TRERF1, TRIB1, TRIB2, TRIM22, TRIM25, TRIM29, TRIM32, TRIM62, TRIM8, TSC22D2, TSC22D3, TSHZ1, TSHZ3, TTC8, TULP4, TUT4, TWIST1, TWIST2, TXN, UBC, UBE2V1, UBR5, UBTF, USF2, VEGFA, VEZF1, WNT16, WNT2, WNT5A, WWOX, WWTR1, XPC, XRCC6, YAF2, YAP1, YBX1, YEATS4, YWHAZ, YY1, ZBTB1, ZBTB17, ZBTB20, ZBTB35, ZBTB38, ZC3H12A, ZEB1, ZEB2, ZFAT, ZFHX3, ZFP36L1, ZFP36L2, ZFPM1, ZHX2, ZHX3, ZKSCAN3, ZKSCAN4, ZKSCAN5, ZMYND8, ZNF135, ZNF217, ZNF225, ZNF24, ZNF263, ZNF274, ZNF280D, ZNF281, ZNF292, ZNF302, ZNF311, ZNF367, ZNF384, ZNF396, ZNF423, ZNF436, ZNF438, ZNF496, ZNF518B, ZNF521, ZNF622, ZNF628, ZNF641, ZNF655, ZNF668, ZNF696, ZNF7, ZNF75D, ZNF789, ZNF90, ZRANB2, ZSCAN20, ZXDC

Column: 12864_2016_3077_MOESM2_ESM.xlsx-Sheet_S5-Unnamed_118
Genes (641): ABT1, ADAM8, ADNP, ADNP2, AEBP1, AFF1, AFF4, AHRR, AIM2, AKT1, ANKRD42, ANXA3, APBB2, APEX1, ARHGAP35, ARHGEF2, ARID3A, ARID3B, ARID5A, ARID5B, ARRB1, ARRB2, ASCL1, ASCL2, ASH1L, ASPSCR1, ATF1, ATF4, ATF7IP, BACH1, BARHL1, BAZ2A, BCL10, BCL11B, BCL3, BCL6, BCLAF1, BCOR, BHLHE40, BHLHE41, BIRC2, BMAL1, BMAL2, BMPR1A, BNC1, BPTF, BRD3, BRD7, BRF1, BRF2, BTAF1, BTF3, BTG2, BTRC, CAMK1D, CAMK1G, CASZ1, CAVIN1, CBL, CC2D1B, CCND1, CCND2, CCND3, CD19, CDCA4, CDCA7L, CDH1, CDK5, CDK9, CDYL, CEBPB, CEBPD, CERS2, CERS4, CERS5, CHD4, CITED2, CLOCK, CMIP, CNBP, CNOT7, CREB1, CREB3L1, CREB3L4, CREB5, CREBBP, CREBRF, CREG1, CREM, CRY1, CSRNP1, CTBP1, CTDP1, CTNNB1, CTNNBIP1, CUX1, CYLD, DAB2IP, DAP, DBP, DBX1, DDIT3, DDX3X, DEAF1, DEDD2, DGKQ, DHX9, DLX1, DLX2, DMBX1, DMRT1, DMRTA1, DMRTA2, DMTF1, DOT1L, DPF1, DYNC2I1, DYRK2, E2F1, E2F3, E2F5, E2F7, EDEM2, EEF1A1, EGLN1, EGR1, EGR3, EHF, ELF2, ELF4, ELK3, ELK4, ELOA, ELOB, EMX1, EMX2, ENO1, EP300, EPAS1, ERCC4, ERG, ESR1, ESRRA, ETHE1, ETS2, ETV2, ETV3, ETV4, ETV5, EYA3, FBXW7, FLNA, FOS, FOSB, FOSL2, FOXA2, FOXC1, FOXD1, FOXD2, FOXD3, FOXE1, FOXF2, FOXJ2, FOXJ3, FOXK1, FOXK2, FOXO1, FOXO3, FOXO6, FOXP1, FOXP2, FOXP4, FOXQ1, GABPB1, GAS6, GATA3, GATA6, GATAD2A, GBX2, GLI1, GLI3, GLI4, GLIS2, GLIS3, GPBP1, GRHL2, GRHL3, GSK3B, GTF2A1, GTF2H5, GTF2I, GTF2IRD1, GTF3A, GTF3C1, HAND1, HCFC1, HDAC11, HDAC5, HDAC7, HES1, HES2, HES3, HES4, HES6, HEY1, HEY2, HIC1, HIF3A, HIVEP1, HIVEP2, HMGA1, HMGA2, HMGB1, HNRNPD, HNRNPK, HOXA2, HOXA3, HOXA9, HOXB1, HOXB7, HOXC11, HOXC13, HOXC4, HOXC9, HOXD1, HRAS, HSF1, HTT, ID1, ID2, ID3, IFI16, IKBKB, IL1B, IL6, INSM1, IRF1, IRF4, IRF5, IRF6, IRF7, IRX3, IRX4, IRX5, ISL1, ISL2, IVNS1ABP, JAZF1, JUN, JUNB, JUND, JUP, KAT2B, KAT5, KAT6A, KAT6B, KCTD1, KCTD15, KDM5B, KIRREL1, KLF10, KLF11, KLF12, KLF13, KLF14, KLF15, KLF16, KLF4, KLF5, KLF6, KLF9, LBX2, LCOR, LDB1, LHX1, LHX2, LHX4, LIF, LMO4, LMX1B, LZTS1, MAD2L2, MAF, MAFF, MAFG, MAFK, MALT1, MAMSTR, MAP3K13, MAPK1, MAPK11, MAPK7, MAPK9, MAVS, MAX, MAZ, MBTPS1, MDFI, MDM2, MED13, MED14, MED24, MED27, MEF2A, MEF2D, MEIS1, MEIS2, MEIS3, MET, METTL21A, MIS18BP1, MKX, MLLT10, MLX, MMP14, MNT, MORF4L1, MRPL36, MRTFA, MSRB2, MSX1, MSX2, MTA1, MTA2, MTDH, MTPN, MXI1, MYB, MYBL2, MYC, MYNN, MYT1L, NAB1, NAB2, NACA, NACC2, NCOA1, NCOA6, NFAT5, NFATC1, NFATC2, NFATC3, NFATC4, NFE2L1, NFE2L3, NFIA, NFIB, NFIC, NFIL3, NFIX, NFKB1, NFKB2, NFKBIA, NFKBID, NFKBIE, NFKBIZ, NFX1, NFYA, NKX2-2, NKX3-1, NKX3-2, NKX6-3, NOCT, NOD1, NOD2, NOTCH1, NPAS2, NPM1, NR1D1, NR1H2, NR2C2, NR2F1, NR2F2, NR2F6, NR3C1, NR3C2, NR4A2, NR4A3, NR6A1, NTHL1, NTRK1, ONECUT3, ORAI1, OSR1, OTX1, OVOL2, PATZ1, PAX3, PAX5, PAX6, PAX8, PBX3, PBX4, PCGF2, PDGFC, PDLIM1, PELI1, PER1, PER2, PFDN1, PHC2, PHF20, PIAS1, PIAS4, PIM1, PKD1, PKNOX1, PLPP3, PMF1, POGZ, POLR1G, POLR2A, POLR2E, POLR2H, POU3F2, POU6F1, PPARA, PPARGC1A, PPARGC1B, PPP1R13L, PRCC, PRDM1, PRDM2, PRKCD, PRKCE, PRKCZ, PRKD2, PRMT2, PRNP, PTCH1, PTHLH, PUF60, RAD23B, RARA, RARG, RASSF1, RBCK1, RBFOX2, RBL1, RCAN1, RCOR1, RCOR2, REL, RELA, RELT, RERE, REST, RFX1, RFX8, RGCC, RIPK1, RIPK2, RIPK4, RNF19A, RNF4, RPS3, RPS3A, RPS6KA1, RPS6KA4, RREB1, RUNX3, RXRA, SATB2, SCARF1, SCMH1, SCML1, SDCBP, SF1, SGK1, SIAH1, SIGIRR, SIK1, SIM2, SIN3A, SIRT1, SIVA1, SIX4, SIX5, SKOR1, SLC2A4RG, SMAD2, SMAD3, SMAD6, SMAD7, SMARCA4, SNAI2, SNAI3, SNAPC2, SNAPC5, SND1, SOX10, SOX12, SOX13, SOX14, SOX4, SOX9, SP1, SP100, SP3, SP8, SPEN, SPHK1, SRCAP, SREBF1, SRF, STAT2, STAT3, STAT5A, STK4, STRN3, SUB1, TACC3, TADA2A, TADA2B, TAF1B, TAF1C, TAF4, TAF6L, TAF9B, TARDBP, TBK1, TBX1, TCEA2, TCF20, TCF25, TCF3, TCF7L2, TEAD1, TEAD3, TEAD4, TEF, TFAP2A, TFAP2C, TFAP4, TFB1M, TFE3, TFEB, TGFB1, TGIF1, TGIF2, THBS1, THRB, TICAM1, TLE1, TLE4, TLR9, TNFAIP3, TNFRSF10A, TNFSF18, TNIP2, TONSL, TP63, TRADD, TRAF2, TRAF3, TRERF1, TRIB1, TRIB2, TRIM14, TRIM25, TRIM27, TRIM32, TRIM34, TRIM37, TRIM38, TRIM62, TRIM8, TSC22D1, TSC22D2, TSC22D3, TSC22D4, TSHZ3, TUT4, TWIST1, TXN, UBC, UBE2I, UBE2N, UBE2V1, UBP1, UBR5, UBTF, URI1, USF2, VAV1, VAX1, VDR, VEGFA, VEZF1, VSX2, WNT5A, WWOX, XBP1, XPO1, YAP1, YBX1, YEATS4, YWHAZ, YY1, ZBTB17, ZBTB25, ZBTB35, ZC3H12A, ZEB2, ZFHX3, ZFP36L1, ZFP36L2, ZFP90, ZFPM1, ZHX1, ZHX2, ZHX3, ZIC2, ZKSCAN1, ZKSCAN5, ZMYM2, ZMYND8, ZNF140, ZNF207, ZNF213, ZNF217, ZNF263, ZNF274, ZNF311, ZNF367, ZNF384, ZNF398, ZNF423, ZNF438, ZNF467, ZNF496, ZNF518B, ZNF622, ZNF628, ZNF639, ZNF668, ZNF675, ZNF7, ZNF770, ZNF782, ZNF789

Column: 12864_2016_3077_MOESM2_ESM.xlsx-Sheet_S5-Unnamed_119
Genes (690): AATF, ABRA, ABT1, ACOD1, ADAM8, ADD1, ADNP, ADNP2, AEBP1, AFF1, AFF4, AHR, AHRR, AIM2, ALX1, ALX3, ALX4, ANKRD42, ANXA3, APBB2, AR, ARHGAP35, ARHGEF2, ARID3A, ARID5A, ARID5B, ARNT2, ARRB2, ATF1, ATF3, ATF7IP, ATG7, ATOH8, BACH1, BACH2, BARHL1, BATF3, BAZ2A, BBS10, BBX, BCL10, BCL3, BCL6, BCLAF1, BCOR, BHLHE40, BHLHE41, BIRC2, BMAL1, BMP7, BMPR1A, BNC2, BRD3, BRF2, BTAF1, BTG2, CAMK1D, CAMK1G, CARD8, CAVIN1, CBX5, CCNA1, CCND1, CCND3, CCNH, CD34, CD36, CDCA4, CDK5, CDKN2A, CDYL, CEBPB, CEBPD, CEP162, CERS5, CERS6, CFLAR, CITED2, CITED4, CLU, CMIP, CNOT7, COMMD6, CREB3, CREB3L1, CREB3L2, CREB3L4, CREB5, CREBBP, CREBRF, CREM, CRTC1, CRTC3, CRY1, CRY2, CSRNP1, CTBP1, CTCF, CTDP1, CTNNB1, CUX1, CYTL1, DAB2IP, DACT1, DAP, DBP, DBX1, DCSTAMP, DDR2, DDX3X, DEAF1, DEDD, DEDD2, DHX9, DIDO1, DLX2, DMRT1, DMRTB1, DOT1L, DROSHA, DYRK2, E2F3, E2F7, EDA2R, EEF1A1, EGR1, EGR2, EGR3, EHF, ELF1, ELF2, ELF5, ELK3, ELK4, ELOA, EN1, ENC1, ENO1, ENPP2, EP300, EPAS1, EPHA5, ERCC4, ESR1, ESRRA, ETHE1, ETS1, ETS2, ETV1, ETV2, ETV4, ETV6, EYA3, FBXW7, FER, FLNA, FOS, FOSB, FOSL2, FOXB1, FOXC1, FOXD1, FOXD2, FOXF1, FOXG1, FOXJ2, FOXJ3, FOXK1, FOXK2, FOXL1, FOXN3, FOXO1, FOXO3, FOXO6, FOXP1, FOXP2, FOXP4, FOXS1, FUBP1, FZD1, FZD2, FZD4, GABPB1, GAS6, GATA2, GATA3, GATA6, GATAD2A, GBX2, GCM1, GLI1, GLI2, GLI3, GLI4, GLIS2, GLIS3, GPBP1, GPBP1L1, GPX3, GREM1, GRHL1, GTF2A1, GTF2B, GTF2F2, GTF2H1, GTF2I, GTF2IRD1, GTF3A, GTF3C1, GTF3C2, HAND2, HCFC1, HDAC2, HDAC4, HDAC7, HDAC9, HES1, HES4, HES6, HEY1, HEY2, HHEX, HIC1, HIPK2, HIVEP1, HIVEP2, HIVEP3, HLF, HMG20A, HMGA1, HMGA2, HMGB1, HMOX1, HNF1B, HNF4G, HNRNPK, HOXA2, HOXA4, HOXB1, HOXB2, HOXB4, HOXD4, HRAS, HSF1, HTT, ID1, ID2, ID3, IKBKB, IKBKG, IL1B, IL33, IL5, IL6, IRAG1, IRF1, IRF2, IRF7, IRF9, IRX2, IRX5, ISL2, IVNS1ABP, IWS1, JAK2, JUN, JUNB, JUND, JUP, KAT2B, KAT5, KAT6A, KAT6B, KAT8, KDM3A, KIRREL1, KLF10, KLF11, KLF12, KLF13, KLF14, KLF16, KLF2, KLF3, KLF4, KLF6, KLF7, KLF9, KRAS, LBX2, LCOR, LDB1, LDB2, LHX1, LIF, LITAF, LMO2, LMO4, LZTFL1, LZTR1, LZTS1, MACROH2A1, MAF, MAFB, MAFF, MAFG, MAFK, MALT1, MAP3K13, MAPK1, MAPK10, MAPK11, MAPK3, MAPK9, MAX, MAZ, MDFI, MDFIC, MECOM, MED13, MED14, MED27, MED6, MEF2A, MEF2C, MEF2D, MEIS1, MEIS2, MEIS3, MESP2, MET, METTL21A, MGA, MID1, MIS18BP1, MITF, MKKS, MKX, MLX, MMP14, MNT, MORF4L2, MRPL36, MRTFA, MSC, MSX1, MSX2, MTDH, MTF2, MYB, MYC, MYNN, MYOCD, MZF1, NAA15, NAB1, NACC2, NCOA6, NCOR1, NF1, NFAT5, NFATC1, NFATC2, NFATC3, NFATC4, NFE2L1, NFE2L3, NFIA, NFIB, NFIC, NFIL3, NFIX, NFKB1, NFKB2, NFKBIA, NFKBID, NFX1, NFYA, NFYC, NGF, NKX2-1, NKX2-6, NKX3-1, NKX6-2, NKX6-3, NLK, NOCT, NOD1, NOTCH2, NPAS1, NPAS2, NPM1, NR1D1, NR2C1, NR2F1, NR2F2, NR3C1, NR4A1, NR4A2, NR4A3, NR5A1, NR5A2, NR6A1, NTRK1, OCA2, OPTN, ORAI1, ORC6, OSR1, PARP1, PATZ1, PAX5, PAX6, PAX8, PBX1, PBX3, PCGF2, PDGFC, PDLIM1, PELI1, PER1, PER2, PFDN1, PFDN4, PHC2, PHF20, PHOX2A, PHTF2, PIAS1, PITX1, PITX3, PKD1, PKNOX1, PKNOX2, PLPP3, PMF1, POGZ, POU3F1, POU3F2, POU3F3, POU5F1B, PPARA, PPARD, PPARGC1A, PPARGC1B, PPP1R13L, PRCC, PRDM1, PRDM16, PRDM2, PRKAA1, PRKCA, PRKCD, PRKCH, PRKCI, PRKD2, PRMT2, PRNP, PRRX1, PTCH1, PTEN, PTGIS, PTHLH, PTTG1, PTTG1IP, RAB23, RAF1, RARA, RARG, RASSF1, RB1CC1, RBBP8, RBFOX2, RBPJ, RCAN1, RCOR1, REL, RELB, RELT, RERE, RFX1, RFX5, RFX8, RGCC, RIPK1, RIPK2, RIPK4, RNF31, RNF4, RORA, RREB1, RUNX1T1, RUNX3, RXRA, SALL1, SALL2, SALL3, SATB2, SCMH1, SCML1, SGK1, SHOX2, SIAH1, SIK1, SIM1, SIN3A, SIRT1, SIX3, SIX5, SKOR1, SLC2A4RG, SMAD3, SMAD4, SMAD6, SMAD7, SNAI1, SNAI2, SNAPC2, SOX10, SOX11, SOX12, SOX2, SOX4, SOX9, SP1, SP100, SP140, SP3, SP7, SPEN, SPOP, SPOPL, SRCAP, SREBF1, SRF, SRI, STAT1, STAT3, STAT4, STAT5A, STAT5B, STAT6, STK4, SUB1, SUFU, SUPT3H, SUPT4H1, TAB2, TAB3, TACC1, TAF12, TAF1B, TAF1C, TAF4, TAF6L, TAX1BP1, TBK1, TBL1X, TBPL1, TBX19, TBX2, TBX20, TBX3, TBX4, TCEA2, TCF12, TCF4, TCF7L1, TCF7L2, TEAD1, TEAD2, TEAD3, TEAD4, TEF, TFAP4, TFB1M, TFCP2L1, TGFB1, TGFBR3, TGIF1, TGIF2, THBS1, THRB, TICAM1, TLE1, TLE4, TLR4, TLR9, TNFAIP3, TNFRSF11A, TNFSF18, TNFSF4, TRAF1, TRAF2, TRAF3, TRAF6, TRERF1, TRIB1, TRIB2, TRIM13, TRIM25, TRIM27, TRIM34, TRIM37, TRIM38, TRIM52, TRIM62, TRIM8, TRPS1, TSC22D1, TSC22D2, TSC22D3, TSHZ1, TSHZ2, TSHZ3, TTC8, TULP4, TUT4, TWIST2, TXK, TXN, UBC, UBE2V1, UBR5, UBTF, UFL1, USF2, VDR, VEZF1, WNT10B, WNT2, WNT5A, WWP2, WWTR1, YAP1, YBX1, YEATS4, YWHAZ, ZBTB17, ZBTB20, ZBTB25, ZBTB35, ZBTB38, ZBTB4, ZC3H12A, ZEB1, ZEB2, ZFHX3, ZFHX4, ZFP36L1, ZFP36L2, ZFP42, ZFP82, ZFPM1, ZFPM2, ZHX2, ZIC1, ZIC2, ZKSCAN5, ZMYM2, ZMYND8, ZNF217, ZNF225, ZNF263, ZNF274, ZNF280D, ZNF320, ZNF384, ZNF396, ZNF398, ZNF410, ZNF423, ZNF436, ZNF438, ZNF496, ZNF521, ZNF622, ZNF628, ZNF630, ZNF665, ZNF668, ZNF696, ZNF75D, ZNF782, ZNF789, ZNF814, ZNF83, ZRANB2, ZSCAN22, ZXDC

Column: 12864_2016_3077_MOESM2_ESM.xlsx-Sheet_S5-Unnamed_120
Genes (742): ABT1, ADAM8, ADNP, ADNP2, AEBP1, AKNA, AKT1, ALK, ALX1, ALX4, APEX1, ARID3A, ARID5A, ARRB1, ARRB2, ARX, ASH1L, ASPSCR1, ATF1, ATF3, ATF4, ATF7IP, ATMIN, ATOH1, ATOH7, BARHL1, BARHL2, BARX1, BATF3, BAZ2A, BBX, BCL11B, BCL3, BCL6, BCLAF1, BCOR, BEX1, BHLHE22, BHLHE40, BMAL1, BMP7, BMPR1A, BNC2, BRD3, BRF2, BTG2, CAMK1D, CAMK1G, CARD11, CASZ1, CBX5, CC2D1B, CCND1, CCND2, CCND3, CCNH, CD19, CDCA7, CDCA7L, CDH1, CDK2, CDK5, CDK9, CDKN2A, CDYL, CEBPB, CEBPD, CEP162, CERS2, CERS4, CERS5, CHD4, CITED4, CLOCK, CLU, CMKLR1, CNOT7, CREB3, CREB3L1, CREB3L2, CREB3L3, CREB3L4, CREB5, CREBBP, CREBRF, CREM, CRY1, CSNK2A1, CSRNP1, CTBP1, CTCF, CTDP1, CTNNB1, CUX1, CUX2, DAB2IP, DAP, DBP, DBX1, DDX3X, DEDD2, DIDO1, DLX1, DLX2, DLX4, DLX5, DLX6, DMBX1, DMRT3, DMRTA1, DMRTA2, DMRTB1, DPF1, DPRX, DRAP1, DYRK2, E2F1, E2F3, EBF1, EBF2, EEF1A1, EGLN1, EGR1, EGR3, EGR4, ELF2, ELF3, ELK3, ELK4, ELOB, EMX1, EMX2, EN1, EN2, ENC1, ENO1, EOMES, EP300, EPAS1, ERCC4, ESRRB, ETS2, ETV1, ETV2, ETV3, ETV4, ETV5, ETV6, EVX1, EYA2, FER, FIZ1, FOS, FOSB, FOSL2, FOXB1, FOXB2, FOXC1, FOXC2, FOXD2, FOXD3, FOXF1, FOXF2, FOXG1, FOXH1, FOXJ1, FOXJ2, FOXK1, FOXK2, FOXL1, FOXL2, FOXO3, FOXO4, FOXO6, FOXP1, FOXP2, FOXP4, FOXQ1, FZD2, FZD4, GABPB1, GAS7, GATA2, GATA3, GATA4, GATA6, GATAD1, GATAD2A, GATAD2B, GBX2, GCM2, GFI1B, GLI1, GLI2, GLI3, GLIS2, GLIS3, GPBP1L1, GRHL1, GRHL2, GRHL3, GSC, GSK3B, GTF2A1L, GTF2B, GTF2H1, GTF2H5, GTF2I, HAND2, HBP1, HCFC1, HDAC5, HDAC7, HDAC9, HELT, HES1, HES3, HES4, HES6, HESX1, HEY1, HHEX, HIC1, HIF1A, HIVEP2, HIVEP3, HLX, HMG20A, HMGA1, HMGA2, HMGB2, HMGN3, HMOX1, HMX3, HNF1B, HOXA1, HOXA11, HOXA5, HOXA7, HOXB1, HOXB4, HOXB9, HOXC4, HOXD1, HOXD11, HOXD4, HOXD8, HRAS, HTT, ID1, ID2, ID3, IFI16, IKBKB, IL1B, IL5, IL6, INSM1, IRF1, IRF7, IRF8, IRX1, IRX2, IRX3, IRX4, IRX5, ISL1, ISL2, IVNS1ABP, IWS1, JDP2, JMY, JUN, JUNB, JUND, JUP, KAT2B, KAT5, KAT6A, KAT8, KCTD1, KCTD15, KDM3A, KDM5A, KDM5B, KIF7, KIRREL1, KLF10, KLF11, KLF12, KLF15, KLF16, KLF4, KLF6, KLF7, KLF9, KRAS, LBX1, LCOR, LDB1, LDB2, LEF1, LHX1, LHX2, LHX3, LHX4, LHX5, LHX8, LHX9, LMO3, LMO4, LMX1A, LMX1B, LRP6, LRP8, LZTS1, MACROH2A1, MAD2L2, MAF, MAFB, MAFF, MAFG, MAFK, MAP3K7, MAPK11, MAPK9, MAZ, MDFI, MDM2, MECOM, MED14, MED24, MED27, MEF2C, MEF2D, MEIS1, MEIS2, MEIS3, MEOX2, METTL21A, MKKS, MKX, MLXIPL, MNT, MNX1, MORF4L1, MORF4L2, MRPL36, MSL3, MSX1, MSX2, MTA3, MXI1, MYBL2, MYC, MYCN, MYNN, MYT1, NAB1, NAB2, NACC2, NANOG, NANOGP8, NCOA1, NCOA6, NEUROD1, NEUROD2, NEUROD4, NEUROG2, NEUROG3, NFAM1, NFAT5, NFATC1, NFATC2, NFATC3, NFATC4, NFE2L1, NFE2L3, NFIA, NFIB, NFIL3, NFIX, NFKB1, NFKB2, NFKBIA, NFKBID, NFX1, NFYA, NHLH2, NKX1-1, NKX1-2, NKX2-2, NKX2-3, NKX3-2, NKX6-1, NKX6-3, NLRP3, NOCT, NOD1, NODAL, NOTCH1, NPAS1, NPAS4, NPM1, NR1D1, NR1D2, NR1H2, NR2C1, NR2E1, NR2F2, NR2F6, NR3C1, NR3C2, NR4A2, NR4A3, NR5A2, NR6A1, NRF1, NTRK1, OLIG1, OLIG2, OLIG3, ONECUT1, ONECUT2, ONECUT3, OPTN, ORAI1, ORAI3, ORC6, OSR1, OTP, OTX1, OTX2, PARP1, PATZ1, PAX2, PAX3, PAX5, PAX6, PAX7, PBX1, PBX3, PDLIM1, PDX1, PEG3, PELI1, PER1, PER2, PGR, PHC2, PHF20, PHTF2, PIAS1, PIM1, PITX2, PKHD1, PKNOX1, PKNOX2, PLK3, PLPP3, PMF1, POGZ, POLR1G, POU2F1, POU3F1, POU3F2, POU3F3, POU3F4, POU5F1, POU6F1, PPARGC1A, PPP1R13L, PRCC, PRDM1, PRDM14, PRKCB, PRKCD, PRKCE, PRKCZ, PRKD2, PRMT2, PRNP, PROX1, PRRX1, PSIP1, PSMA6, PTCH1, PTEN, PTHLH, PTTG1, PURA, PURB, RAB17, RAB23, RARG, RBFOX2, RBL1, RBPJ, RCOR1, RCOR2, RELB, RELT, RERE, REXO4, RFX1, RFX3, RFX4, RFX5, RFX8, RGCC, RIPK1, RIPK4, RNF10, RORA, RORC, RPS6KA1, RPS6KA5, RREB1, RUNX1T1, RUNX3, RXRA, SALL1, SALL2, SALL3, SALL4, SATB2, SCGB3A2, SCMH1, SCRT1, SEBOX, SETD6, SF1, SHH, SIAH1, SIGIRR, SIK1, SIM1, SIM2, SIN3A, SIRT1, SIVA1, SIX1, SIX2, SIX3, SIX5, SKOR1, SLC2A4RG, SMAD2, SMAD3, SMAD6, SMAD7, SMARCA5, SMO, SNAI1, SNAI3, SNAPC2, SOX1, SOX11, SOX12, SOX13, SOX14, SOX17, SOX2, SOX21, SOX3, SOX4, SOX5, SOX9, SP140, SP2, SP3, SP4, SP7, SP8, SPHK1, SPOPL, SRCAP, SREBF1, SREBF2, SRF, ST18, STAT3, STAT5A, STK4, STON1, SUB1, SUMO1, SUPT3H, SUPT4H1, TACC1, TADA2A, TAF1B, TAF1C, TAF4, TAF6L, TAL1, TAX1BP1, TBK1, TBL1X, TBPL1, TBX15, TBX19, TBX2, TBX20, TBX3, TBX4, TBX5, TCEAL1, TCF20, TCF24, TCF25, TCF3, TCF7L1, TCF7L2, TCFL5, TEAD1, TEAD2, TEAD3, TEAD4, TEF, TFAP2A, TFAP2C, TFAP4, TFB1M, TFCP2, TFCP2L1, TFE3, TFEC, TGIF1, TGIF2, THBS1, THRA, THRB, TLE1, TLE4, TLX1, TLX3, TNFRSF10A, TNFRSF11A, TNFSF11, TNFSF18, TNFSF4, TONSL, TRAF2, TRAF5, TRERF1, TRIB1, TRIB2, TRIM13, TRIM25, TRIM27, TRIM32, TRIM62, TRIM8, TRPS1, TSC22D2, TSHZ3, TUT4, TWIST1, TXN, UBC, UBE2I, UBP1, UBR5, UBTF, UFL1, UNCX, USF2, VAX1, VEGFA, VEZF1, WNT5A, WWTR1, XCL1, XPC, XPO1, XRCC6, YAP1, YBX1, YEATS4, YWHAZ, YY1, ZBTB20, ZBTB35, ZBTB38, ZBTB4, ZC3H12A, ZEB2, ZFAT, ZFHX3, ZFHX4, ZFP36L1, ZFP36L2, ZFPM1, ZHX2, ZHX3, ZIC1, ZIC2, ZIC3, ZKSCAN5, ZMYND8, ZNF12, ZNF146, ZNF165, ZNF18, ZNF202, ZNF213, ZNF217, ZNF225, ZNF251, ZNF263, ZNF267, ZNF274, ZNF281, ZNF292, ZNF302, ZNF311, ZNF367, ZNF384, ZNF398, ZNF423, ZNF438, ZNF446, ZNF467, ZNF496, ZNF518B, ZNF616, ZNF621, ZNF628, ZNF630, ZNF639, ZNF675, ZNF696, ZNF789, ZNF814, ZNF90, ZNF92, ZNF93, ZSCAN10, ZSCAN2, ZSCAN22, ZXDC

Column: 12864_2016_3077_MOESM2_ESM.xlsx-Sheet_S5-Unnamed_121
Genes (775): AATF, ABT1, ADAM8, ADNP, ADNP2, AEBP1, AFF4, AHRR, AKNA, AKT1, ALX3, ALX4, AMH, ANHX, ANKRD30B, APBB2, ARHGEF2, ARID3A, ARID5A, ARRB1, ARX, ASCL1, ASCL2, ATF1, ATF3, ATF4, ATF7IP, ATMIN, ATOH8, BACH1, BARHL1, BARHL2, BARX1, BATF3, BAZ1B, BAZ2A, BCL11B, BCL3, BCL6, BCOR, BHLHA9, BHLHE22, BHLHE41, BMP7, BNC2, BPTF, BRD3, BRD7, BRF2, BTG2, CAMK1D, CAMK1G, CAMK2A, CARD11, CARD14, CASZ1, CBFA2T3, CBFB, CBL, CC2D1B, CCND1, CCND2, CCND3, CD34, CDCA4, CDCA7, CDH1, CDK5, CDK9, CDKN2A, CDX2, CDYL, CEBPA, CEBPB, CEBPD, CEBPE, CEBPG, CERS2, CERS4, CFAP20, CFLAR, CHD4, CITED4, CLOCK, CMIP, CMKLR1, CNOT7, CREB3L1, CREBBP, CREBRF, CREM, CRTC1, CRY1, CSNK2A2, CSRNP1, CTBP1, CTDP1, CTNNB1, CTNNBIP1, CTNND1, CUX1, CUX2, CYLD, DAB2IP, DACT2, DAP, DBP, DBX1, DDX3X, DEAF1, DEDD2, DGKQ, DHX9, DIDO1, DLX2, DLX3, DLX4, DLX5, DLX6, DMAP1, DMBX1, DMRT2, DMRTA2, DMRTB1, DPF1, DRGX, DYNC2I1, DYRK2, E2F2, E2F3, E2F5, E2F6, E2F8, EBF2, EBF3, EBF4, EEF1A1, EGR1, EGR3, EGR4, ELF1, ELF3, ELF4, ELK3, ELK4, ELOA, ELOB, EMX1, EMX2, EN1, EN2, EOMES, EPAS1, ESRRA, ESRRB, ETS2, ETV2, ETV3, ETV3L, ETV4, ETV6, ETV7, EVX1, EYA2, EZH2, FEV, FLNA, FOS, FOSB, FOSL2, FOXA1, FOXA3, FOXB2, FOXC1, FOXC2, FOXD1, FOXD2, FOXD3, FOXF1, FOXF2, FOXG1, FOXJ1, FOXJ2, FOXK2, FOXL1, FOXL2, FOXM1, FOXN1, FOXO1, FOXO3, FOXO4, FOXO6, FOXP1, FOXP2, FOXP3, FOXP4, FOXQ1, FOXS1, FZD2, FZD4, GABPB1, GAS6, GAS7, GATA2, GATA3, GATA4, GATA5, GATA6, GATAD2A, GBX1, GFI1, GFI1B, GLI1, GLI2, GLI3, GLI4, GLIS2, GLIS3, GPBP1, GPX3, GRHL3, GSC, GSX2, GTF2A1, GTF2H5, GTF2I, GTF2IRD1, GTF3A, GTF3C1, GTF3C5, HAND2, HCFC1, HDAC4, HDAC7, HES1, HES2, HES3, HES4, HES6, HES7, HEY1, HEY2, HEYL, HHEX, HIC1, HIF3A, HIVEP1, HIVEP2, HIVEP3, HLTF, HLX, HMG20A, HMGA1, HMGA2, HMGB1, HMOX1, HMX1, HNF1B, HNF4A, HNF4G, HNRNPD, HOXA1, HOXA11, HOXA3, HOXA4, HOXA9, HOXB13, HOXC12, HOXC4, HOXC9, HOXD1, HOXD10, HOXD4, HOXD8, HR, HRAS, HTT, ID2, ID3, IKBKB, INS, INSM1, IRAK1, IRF1, IRF5, IRF7, IRF8, IRX1, IRX2, IRX3, IRX4, IRX5, IRX6, ISL1, ISL2, IVNS1ABP, JAZF1, JDP2, JUN, JUNB, JUND, KAT2A, KAT2B, KAT5, KAT6A, KAT6B, KCTD1, KCTD15, KDM4A, KDM5B, KIRREL1, KIT, KLF10, KLF11, KLF12, KLF13, KLF14, KLF15, KLF16, KLF2, KLF4, KLF5, KLF6, KLF9, LBX1, LBX2, LCOR, LDB1, LDB2, LEF1, LHX1, LHX2, LHX3, LHX4, LHX5, LHX6, LHX8, LIF, LITAF, LMO4, LMX1B, LRP8, LTF, LZTS1, MACROH2A1, MAD2L2, MAF, MAFA, MAFB, MAFF, MAFG, MAFK, MALT1, MAMSTR, MAP3K10, MAPK11, MAPK8, MAPK9, MAX, MAZ, MDFI, MECOM, MECP2, MED13, MED24, MEF2A, MEF2C, MEF2D, MEIS1, MEIS2, METTL21A, MIXL1, MKX, MLX, MMP14, MNT, MNX1, MRPL36, MSX1, MSX2, MTA1, MTA2, MTA3, MTDH, MXI1, MYBBP1A, MYBL2, MYC, MYCN, MYOG, MYT1, MYT1L, NAB1, NAB2, NANOGP8, NCOA1, NCOA6, NEUROD2, NEUROG1, NEUROG2, NFAT5, NFATC1, NFATC2, NFATC3, NFATC4, NFE2, NFE2L1, NFE2L3, NFIA, NFIB, NFIC, NFIL3, NFIX, NFKB1, NFKBIA, NFKBID, NFKBIZ, NFX1, NGF, NKX1-1, NKX2-1, NKX2-2, NKX2-3, NKX2-8, NKX3-1, NKX3-2, NKX6-1, NKX6-2, NKX6-3, NLRC5, NOCT, NODAL, NOTCH1, NPAS1, NPAS2, NPAS4, NR1D1, NR1D2, NR1H2, NR2E1, NR2F1, NR2F2, NR2F6, NR3C1, NR3C2, NR4A2, NR4A3, NR5A1, NR6A1, NRF1, NTHL1, NTRK1, OCA2, OLIG1, OLIG2, ONECUT2, ONECUT3, ORAI1, ORC6, OSR1, OTULIN, OTX1, OTX2, OVOL1, PARP10, PATZ1, PAX2, PAX3, PAX5, PAX7, PBX3, PCBD1, PDX1, PELP1, PHB1, PHF20, PHOX2A, PIAS4, PIM1, PITX1, PITX2, PKNOX1, PKNOX2, PLK1, PLK3, PMF1, POGZ, POLR1G, POLR2A, POLR2E, POLR2H, POU3F1, POU3F2, POU3F3, POU4F3, POU6F1, PPARA, PPARD, PPARGC1B, PRCC, PRDM1, PRDM16, PRKCD, PRKCE, PRKCZ, PRKD1, PRKD2, PRMT2, PRNP, PROX1, PRRX1, PRRX2, PSIP1, PSMA6, PSMA7, PSMC5, PTCH1, PTF1A, PTGIS, PTHLH, PTTG1IP, PUF60, PURA, PUS1, RARA, RARG, RASSF1, RAX, RAX2, RBCK1, RBFOX2, RCAN1, RCOR1, RCOR2, RELB, RELT, REST, RFX1, RFX3, RFX4, RGCC, RIOX2, RIPK1, RIPK4, RNF10, RNF4, RORC, RPS6KA1, RPS6KA4, RPTOR, RREB1, RUNX3, RXRA, S100A8, SALL1, SALL3, SALL4, SATB2, SCARF1, SCMH1, SCML1, SCRT1, SETD6, SF1, SFRP5, SHH, SIAH1, SIK1, SIM2, SIN3A, SIRT1, SIRT6, SIX1, SIX2, SIX3, SIX4, SIX5, SKI, SKOR1, SLC2A4RG, SMAD2, SMAD3, SMAD5, SMAD6, SMAD7, SMARCA4, SNAI1, SNAI2, SNAI3, SOHLH1, SOST, SOX1, SOX10, SOX12, SOX17, SOX2, SOX21, SOX4, SOX8, SOX9, SP100, SP3, SP5, SP7, SP8, SP9, SPDEF, SPEN, SPIB, SRCAP, SREBF1, SREBF2, SRF, SRI, STAT1, STAT3, STAT4, STAT5B, STK4, SUPT3H, TAB2, TACC1, TADA2A, TADA2B, TAF11, TAF1B, TAF1C, TAF4, TAL1, TBR1, TBX1, TBX15, TBX18, TBX2, TBX4, TBX5, TBX6, TBXT, TCEA2, TCF15, TCF20, TCF21, TCF25, TCF3, TCF7, TCF7L1, TCF7L2, TCFL5, TEAD1, TEAD3, TEAD4, TEF, TFAP2B, TFAP2C, TFAP4, TFCP2L1, TFDP1, TFE3, TFEB, TGFBR3, THRB, TICAM1, TLE4, TLX1, TLX3, TNFAIP3, TNIP2, TONSL, TRAF1, TRAF2, TRAF3, TRAF5, TRERF1, TRIB1, TRIB2, TRIM14, TRIM25, TRIM28, TRIM32, TRIM52, TRIM62, TRIM8, TRPS1, TRRAP, TSC22D1, TSC22D2, TSHZ1, TSHZ3, TTC8, TUT4, TWIST1, TWIST2, UBC, UBE2I, UBN1, UBR5, UBTF, UNCX, URI1, USF2, VAX1, VAX2, VDR, VEGFA, VEZF1, VSX1, VSX2, WDR11, WNT10B, WNT3A, WNT5A, WT1, WWTR1, XBP1, YAP1, YBX1, YWHAZ, YY1, ZBTB16, ZBTB17, ZBTB35, ZBTB38, ZC3H12A, ZEB2, ZFAT, ZFHX3, ZFHX4, ZFP28, ZFP36L1, ZFP36L2, ZFP82, ZFP90, ZFPM1, ZHX2, ZHX3, ZIC1, ZIC2, ZIC3, ZMYM2, ZNF117, ZNF135, ZNF14, ZNF180, ZNF205, ZNF225, ZNF229, ZNF23, ZNF232, ZNF274, ZNF280B, ZNF280D, ZNF292, ZNF354A, ZNF354C, ZNF367, ZNF398, ZNF423, ZNF438, ZNF445, ZNF446, ZNF461, ZNF488, ZNF496, ZNF518B, ZNF521, ZNF623, ZNF629, ZNF630, ZNF665, ZNF7, ZNF83, ZNF91, ZSCAN2, ZSCAN20, ZXDC

Column: 12864_2016_3077_MOESM2_ESM.xlsx-Sheet_S5-Unnamed_122
Genes (482): ABRA, ABT1, ADAM8, ADNP, ADNP2, AFF1, AFF4, AHR, AHRR, AKNA, APBB2, ARHGEF2, ARID3A, ARID3B, ARID5A, ARID5B, ATF1, ATF3, ATF4, ATF6, ATF7IP, ATG7, ATOH8, BATF, BBS10, BCL10, BCL2L1, BCL3, BCL6, BCLAF1, BCOR, BHLHA9, BHLHE40, BIRC2, BMAL2, BMP7, BMPR1A, BTAF1, BTF3, BTG2, CAMTA2, CARD11, CASZ1, CCDC89, CCND1, CCND3, CD34, CDCA4, CDCA7, CDCA7L, CDK5, CDYL, CEBPB, CENPF, CERS2, CERS5, CFLAR, CHD4, CITED2, CLOCK, CMIP, COMMD1, COMMD7, CREB1, CREB3L1, CREB3L2, CREB5, CREBBP, CREBRF, CSNK2A1, CSRNP1, CTCF, CTNNBIP1, CUX1, DAP, DBP, DDIT3, DDR2, DDX3X, DEAF1, DEDD, DLX2, DMRT2, DPF1, DR1, DVL2, E2F3, E2F7, EBF4, ECSIT, EEF1A1, EGLN1, EGR1, EHF, ELF2, ELF3, ELK3, ELK4, ELOB, EN2, ENO1, EOMES, EP300, EPAS1, ESRRA, ESRRB, ETS1, ETS2, ETV1, ETV5, ETV6, EVX1, EYA3, EZH2, FHL2, FLNA, FOS, FOSB, FOSL2, FOXA2, FOXD1, FOXE1, FOXJ2, FOXK1, FOXK2, FOXL1, FOXL2, FOXM1, FOXN2, FOXO3, FOXP1, FOXS1, FUBP1, FZD4, GATA2, GATA3, GATA4, GATAD1, GATAD2A, GBX2, GLI1, GLI2, GLI4, GLIS2, GLIS3, GPBP1, GRHL1, GSC, GTF2B, GTF2H5, GTF2I, GTF3A, GTF3C6, HCFC1, HDAC1, HDAC2, HDAC4, HDAC7, HDAC9, HES1, HES2, HES3, HES4, HEY1, HEY2, HIVEP1, HIVEP2, HIVEP3, HLF, HLTF, HMGA1, HMGA2, HMGB1, HMOX1, HNF4G, HNRNPD, HNRNPK, HOXA1, HOXA11, HOXB1, HOXB8, HOXC13, HOXC4, HOXC9, HRAS, ID1, ID2, ID3, IKBKG, IL16, IL5, IL6, IRAG1, IRF1, IRF7, IRX5, JAZF1, JUN, JUNB, JUND, KAT2B, KAT5, KAT6B, KAT8, KDM3A, KDM5B, KLF10, KLF11, KLF13, KLF14, KLF4, KLF6, KLF7, KLF9, KRAS, LCOR, LEUTX, LHX1, LMO4, LMX1B, LZTS1, MAF, MAFF, MAFK, MALT1, MAMSTR, MAP3K10, MAP3K7, MAPK1, MAVS, MAZ, MDM2, MECOM, MED13, MEF2C, MEF2D, MEIS2, MET, METTL21A, MITF, MKKS, MLLT10, MLX, MLXIPL, MNT, MORF4L2, MRPL36, MRTFB, MSX2, MTDH, MXI1, MYC, MZF1, NAB2, NCOR1, NFATC1, NFATC2, NFATC3, NFE2L1, NFE2L2, NFE2L3, NFIA, NFIB, NFIL3, NFIX, NFKB2, NFKBIA, NFKBID, NFKBIE, NFKBIZ, NFYC, NKRF, NKX6-2, NOCT, NPAS2, NPM1, NR2C1, NR2F1, NR2F2, NR3C1, NR4A2, NR4A3, NR6A1, ONECUT2, ORAI1, OSR1, PAX2, PAX5, PCGF2, PDGFC, PDLIM1, PER1, PFDN1, PHC2, PHF20, PIM1, PLAG1, POLR2L, POU3F1, POU6F1, PPARG, PPARGC1B, PPP1R13L, PRCC, PRDM1, PRKCA, PRKCD, PTCH1, PTHLH, PTTG1, PTTG1IP, PURA, RAB23, RARA, RB1CC1, RBCK1, RBFOX2, RBL2, RBPJ, RERE, RFX8, RGCC, RIPK1, RIPK2, RIPK4, RPS3, RPS6KA1, RPS6KA4, SATB2, SCAND3, SCAP, SDCBP, SETD6, SF1, SHH, SIM1, SIN3A, SIRT1, SIRT2, SIX2, SKOR1, SMAD2, SMAD3, SMAD4, SMAD5, SMAD6, SMAD7, SNAI1, SNAPC1, SNAPC2, SOX12, SOX4, SOX9, SP1, SP3, SP4, SPEN, SPOPL, SRCAP, SREBF1, SREBF2, SRF, STAT5A, STAT5B, STK4, SUB1, TAF1C, TAF6L, TAX1BP1, TBK1, TBR1, TBX1, TBX6, TCEA1, TCERG1, TCF24, TCF25, TCF3, TCF4, TCF7L1, TCF7L2, TCFL5, TEAD1, TEF, TFAP2A, TFB1M, TFCP2, TFCP2L1, TFE3, TFEB, TFEC, TGIF1, TGIF2, TICAM1, TLE1, TNFAIP3, TNFRSF10A, TNFRSF11A, TNFSF18, TRAF1, TRAF2, TRAF3, TRERF1, TRIB1, TRIB2, TRIM13, TRIM25, TRIM27, TRIM38, TRIM52, TRIM62, TRIM8, TRPS1, TSC22D2, TSHZ1, TUT4, TWIST2, UBB, UBC, UBE2V1, UBTF, UFL1, USF2, VEGFA, VPS72, WNT1, WNT5A, WT1, WWTR1, XPO1, XRCC5, YAF2, YAP1, YBX1, YEATS4, YWHAZ, YY1, ZBTB25, ZBTB35, ZBTB4, ZC3H12A, ZEB1, ZFAT, ZFHX3, ZFP36L1, ZFP36L2, ZHX1, ZHX2, ZHX3, ZIC2, ZKSCAN2, ZKSCAN3, ZKSCAN4, ZMYND8, ZNF18, ZNF19, ZNF205, ZNF215, ZNF217, ZNF24, ZNF263, ZNF267, ZNF274, ZNF281, ZNF287, ZNF292, ZNF311, ZNF322, ZNF367, ZNF436, ZNF446, ZNF496, ZNF546, ZNF568, ZNF622, ZNF665, ZNF668, ZNF696, ZNF780B, ZNF782, ZNF789, ZXDC
